Paper: PMC8261504 (part 26 of 183)
Source: Rummagene, which extracts columns of genes from supplementary tables. Genes are given as human symbols even where the study used another organism, and not in the table's order.

Column: ADVS-8-2101458-s013.xlsx-S_Table_8_3_GSE21032-Unnamed_38
Caption: Supporting Table 8.3  Click here for additional data file
Genes (2012): AAAS, AADAC, AASS, AATF, ABCA6, ABCB1, ABCB6, ABCC1, ABCC8, ABCD3, ABCD4, ABCG1, ABCG2, ABHD12, ABHD2, ABHD6, ABHD8, ABI3BP, ABL1, ABRACL, ACADS, ACBD3, ACE2, ACKR3, ACLY, ACMSD, ACSL5, ACSS1, ACTA1, ACTA2, ACTG1, ACTN1, ACTR3, ADAM12, ADAMTS16, ADAMTS2, ADAMTS3, ADCY3, ADCYAP1, ADGRG6, ADH1B, ADORA1, ADORA2B, ADPRM, ADRB2, ADRB3, ADRM1, AGL, AGO2, AGT, AGTR1, AHCTF1, AHI1, AHNAK2, AK3, AKAP13, AKR1A1, AKR1B1, AKT1, AKT2, AKT3, ALAD, ALCAM, ALDH1B1, ALDH6A1, ALDH7A1, ALDOA, ALDOC, ALKBH1, ALPK2, ALYREF, AMACR, AMOT, AMPD2, ANAPC13, ANK2, ANK3, ANKRD10, ANKRD36, ANKS1A, ANP32A, ANP32B, ANXA1, AOAH, AOX1, AP1B1, AP1G1, AP2B1, AP2S1, APCS, APEX1, APOA2, APOC2, APOC3, APOE, APP, AQP1, AQP6, AQP7, AREG, ARFIP2, ARG2, ARHGAP11A, ARHGAP15, ARHGAP24, ARHGAP29, ARHGAP5, ARHGEF16, ARHGEF2, ARHGEF26, ARHGEF6, ARHGEF7, ARID1A, ARID5A, ARL14, ARL2BP, ARL4A, ARL4C, ARPC1A, ARPC2, ARPC5, ARSB, ARSH, ASAH1, ASAH2B, ASCC2, ASCC3, ASF1A, ASF1B, ASH1L, ASNS, ASPM, ASZ1, ATAD2, ATF3, ATG5, ATOH7, ATOSA, ATP10A, ATP13A3, ATP1A2, ATP2A2, ATP5MC1, ATP5MC2, ATP5ME, ATP5MJ, ATP6V0D2, ATP6V0E1, ATP6V1E1, ATP6V1E2, ATP6V1H, ATR, ATRX, AURKB, AXIN2, B3GAT1, B3GNT2, B3GNT6, B4GALT1, B4GALT6, BABAM2, BAD, BAG6, BAIAP2, BAMBI, BARD1, BATF2, BAX, BBS9, BBX, BCAS3, BCCIP, BCKDHB, BCL11A, BCL11B, BCL2, BCL2A1, BCL2L11, BCL2L14, BCL7A, BDH2, BFSP2, BHLHE40, BIN3, BIRC2, BIRC5, BKGD, BLOC1S1, BMF, BMP2, BNIP3, BOK, BOP1, BPGM, BRCA2, BRD4, BRWD3, BSG, BST2, BTBD9, BTK, BUB1B, BUB3, C16orf90, C1GALT1C1, C1QB, C1QBP, C1QTNF7, C1orf87, C3, C3AR1, C7, C8A, C8B, CA3, CACNB2, CACUL1, CACYBP, CADM1, CADM2, CAGE1, CALM2, CALR, CAMK2B, CAMK4, CAMKK2, CAMP, CAMSAP3, CANX, CAPN1, CAPN15, CAPN2, CAPN3, CAPN6, CAPN7, CARM1, CASK, CASP1, CASP2, CASP3, CASP6, CASP7, CAT, CAV1, CAV2, CAVIN1, CBLN2, CBR3, CBX5, CBX8, CCDC126, CCDC150, CCDC185, CCDC90B, CCL1, CCL28, CCL3, CCL4, CCL7, CCL8, CCN1, CCNA1, CCNA2, CCNB1, CCNB2, CCND1, CCND2, CCNE1, CCNH, CCNL1, CCNT1, CCPG1, CCR5, CCR6, CCR8, CD1A, CD209, CD2AP, CD34, CD38, CD3E, CD40LG, CD47, CD55, CD58, CD59, CD6, CD63, CD80, CD81, CD83, CD86, CDC14B, CDC16, CDC20, CDC25A, CDC25C, CDC42, CDC6, CDCA3, CDCA5, CDCA7, CDH1, CDH6, CDIP1, CDIPT, CDK14, CDK19, CDKL1, CDKN1A, CDKN2A, CEACAM6, CEBPA, CEBPG, CENPF, CENPU, CEP104, CEP112, CEP43, CER1, CFB, CFD, CFL2, CGREF1, CHERP, CHIT1, CHMP4C, CHP2, CHPT1, CHRND, CHST11, CHST2, CHUK, CIAPIN1, CIC, CIRBP, CISH, CITED2, CITED4, CKMT2, CKS2, CLDN14, CLDN18, CLEC10A, CLTA, CMTM3, CMTM7, CNBP, CNKSR1, CNN3, CNOT2, CNOT6, CNOT6L, CNTN1, CNTRL, COL11A1, COL13A1, COL16A1, COL1A1, COL1A2, COL25A1, COL2A1, COL3A1, COL4A5, COL5A1, COL6A1, COL6A2, COL9A3, COMT, COPS5, COQ10B, COX6C, COX7B, COX7C, CPA3, CPEB1, CPOX, CPSF1, CPSF7, CRABP2, CRB3, CREB1, CREB3L1, CREBBP, CREM, CRHBP, CRIP2, CRISPLD2, CRK, CRYBA1, CRYGA, CSF1, CSF1R, CSF2RB, CSNK1A1, CSNK2A1, CSTF3, CTBP1, CTH, CTNNA1, CTNND2, CTPS1, CTSB, CTSC, CTSK, CTSL, CTSS, CTTN, CUL2, CUL3, CUL4B, CXCL1, CXCL11, CXCL3, CXCL8, CXCR3, CXCR4, CXXC5, CYB561, CYB5A, CYB5R3, CYP19A1, CYP2A6, CYP2D6, CYP7A1, DAB2, DAO, DAP3, DAPK1, DBI, DCC, DCLRE1C, DCST2, DDAH1, DDB1, DDB2, DDIAS, DDIT4L, DDR1, DDR2, DDX1, DDX24, DDX3Y, DDX6, DECR1, DEDD2, DEF8, DEFB106B, DEFB130A, DENND2C, DENND5B, DEPTOR, DFFA, DGCR6, DGKA, DGKD, DGKG, DGKH, DGKQ, DHFR, DHODH, DHRS2, DHX15, DHX36, DHX38, DKK1, DKK4, DMBT1, DMXL2, DNAH3, DNAJB6, DNAJC1, DNAJC12, DNAJC3, DNAJC30, DNAJC8, DNASE1, DNM1, DNMT1, DOCK2, DOCK7, DOK2, DPP10, DPP7, DPPA4, DRC10, DRD2, DSC2, DSCAM, DSE, DSG1, DTD1, DTWD1, DTX1, DUSP1, DUSP14, DUSP4, DUSP6, DUSP7, DVL1, DYNC1LI2, E2F1, E2F3, E2F8, ECE1, ECE2, ECHDC1, ECT2, EDA2R, EDDM3A, EDN2, EED, EEF1AKMT3, EEF2, EFCAB14, EGF, EGFR, EGLN1, EGR2, EHD1, EHD3, EHHADH, EIF2AK3, EIF2B1, EIF2S3, EIF3B, EIF4A1, EIF4A3, EIF4E, EIF4G2, EIF5, EIF5A2, ELAPOR1, ELAVL3, ELF1, ELK1, ELMO1, ELOA, ELOVL6, EMP3, ENAH, ENC1, ENO2, ENO3, ENTPD1, EPAS1, EPB41, EPC2, EPCAM, EPHA1, EPHA7, EPHB2, EPHB4, EPOR, EPS15, ERCC6L, EREG, ERG, ERO1A, ESM1, ESPL1, ESRRA, ETF1, ETS1, ETV4, ETV5, EVA1C, EVI2A, EVL, EXD2, EXOC4, EXOSC3, EYA1, F11, F13A1, F2RL3, FADS3, FAH, FAM161A, FANCA, FANCI, FARP1, FARSA, FASLG, FAT3, FAU, FBL, FBN1, FBP2, FBXO2, FBXO5, FBXW11, FBXW7, FBXW8, FCER1A, FCGRT, FCN1, FCRLA, FDXR, FEN1, FERMT2, FFAR3, FGF4, FGF7, FGF8, FGF9, FGFR1, FILIP1L, FKBP3, FKBP4, FLNC, FLT3, FLT4, FMR1NB, FNBP1L, FNBP4, FOS, FOSL1, FOSL2, FOXA1, FOXO1, FOXO4, FOXQ1, FPR3, FRA10AC1, FRAT1, FRMD4B, FRMPD4, FSCN1, FSCN2, FTH1, FTSJ1, FURIN, FXYD3, FYN, FZD2, G6PD, GAA, GAB1, GAB2, GABPB1, GABRD, GAD2, GADD45A, GALNT13, GALNT15, GALNT4, GALNT6, GALT, GAPDH, GART, GAS2, GAS2L1, GATA1, GATA3, GATA4, GATM, GBA2, GBP1, GBP2, GCH1, GCLM, GDI2, GFPT2, GGCX, GGH, GGT7, GH1, GHR, GINS1, GIP, GIT1, GJB3, GJE1, GLCCI1, GLCE, GLG1, GLIPR1, GLUL, GMEB1, GMPS, GNA15, GNAS, GNB1, GNB2, GNG10, GNG2, GNG3, GNG7, GNG8, GNGT2, GOLGA2, GOLGA3, GOLGA4, GOLPH3L, GORASP1, GPAA1, GPAM, GPATCH2L, GPATCH8, GPD2, GPI, GPKOW, GPR137B, GPR148, GPR161, GPR84, GPRC5D, GPX2, GPX7, GRB10, GRB2, GREB1, GREM1, GREM2, GRIA2, GRIN2A, GRK2, GSK3B, GSN, GSPT1, GSR, GSTA1, GSTM2, GSTM5, GSTT1, GTF2A1L, GTF2E1, GTF2F2, GTF2H2, GTF2H4, GTF3C2, GTF3C5, GTSE1, GZMB, H1-10, H2AC19, H2AX, H2BC1, H2BC15, H2BC3, H3C14, H6PD, HACD3, HACL2, HADH, HAPLN1, HAS1, HAS2, HAX1, HBE1, HCK, HCLS1, HDAC1, HDAC3, HDAC5, HDC, HEBP1, HERC6, HERPUD1, HESX1, HGS, HIBCH, HIF1AN, HILPDA, HJURP, HLA-A, HLA-C, HLA-DOA, HLA-DQA1, HLA-DRA, HLA-DRB3, HLA-G, HMGA2, HMGB2, HMGCR, HMGCS2, HMGN1, HNF1B, HNRNPA1, HNRNPA3, HNRNPAB, HNRNPM, HNRNPR, HOMER2, HOMER3, HOXA2, HOXA4, HOXB7, HPCA, HPCAL1, HRAS, HS3ST2, HSD17B2, HSPA1A, HSPA1L, HSPA2, HSPA5, HSPD1, HTR4, HTRA3, IARS1, ICAM1, ICAM4, ID1, ID2, ID4, IDH1, IDH3A, IDH3B, IER2, IER3, IFI27, IFI27L2, IFI35, IFI44, IFIT2, IFIT3, IFITM1, IFITM3, IFNA16, IFNA6, IFNAR2, IFNG, IGF2, IGF2BP1, IGFBP1, IGFBP2, IGFBP4, IGFBP6, IGLL1, IGSF6, IKBKB, IKBKE, IKBKG, IL11, IL12B, IL13RA1, IL13RA2, IL15, IL15RA, IL1R1, IL21, IL23A, IL27RA, IL2RB, IL33R, IL4, IL4R, ILF3, ILRUN, ING3, INHBA, INMT, INPP5A, INPP5F, INPP5J, INS, INSL6, INTS6, IPO7, IPO8, IQGAP1, IQGAP3, IRF1, IRF5, IRF6, IRF7, IRF8, IRF9, IRS1, ISCA1, ISG15, ISG20L2, ISL1, ITGA4, ITGA5, ITGAM, ITGAV, ITGB1, ITGB2, ITGB3, ITGB3BP, ITGB5, ITGB7, ITIH2, ITM2A, ITPR2, ITPR3, ITSN1, JAK2, JAK3, JAM2, JOSD1, JRK, JTB, JUN, JUNB, JUP, KARS1, KAZALD1, KCNA3, KCNH1, KCNJ9, KCNK13, KCNMB1, KCNN4, KCNQ2, KCTD12, KDM3A, KDR, KHDC4, KHSRP, KIAA0232, KIAA0513, KIF11, KIF18B, KIF1B, KIF20A, KIFAP3, KIR3DL1, KLF1, KLF10, KLF2, KLF4, KLF5, KLF6, KLF7, KLHDC3, KLHDC4, KLHL20, KLRD1, KLRK1, KMT5A, KNG1, KPNA2, KPNA4, KPNB1, KRAS, KRT1, KRT17, KRT19, KRT8, LACTB, LAG3, LAGE3, LAIR1, LAMB1, LAMB3, LAMC2, LAMP3, LARP4, LCMT2, LCN2, LDHB, LEFTY1, LFNG, LGALS2, LGI2, LHX5, LILRB3, LIN28B, LIN54, LIN7C, LIPG, LITAF, LMO2, LMO4, LMOD3, LOXL1, LPA, LPAR1, LPGAT1, LPL, LPO, LPP, LPXN, LRFN1, LRRC1, LRRC31, LRRCC1, LRRN3, LSM4, LST1, LTB, LTBP1, LTBP4, LTBR, LTK, LYPD6B, M6PR, MACROD1, MACROH2A1, MAD1L1, MAF, MAFB, MAFF, MAFK, MAG, MAGEA10, MALL, MAMDC2, MAML1, MAMLD1, MAN1A1, MAN2A1, MAN2C1, MANEA, MAP2K1, MAP2K2, MAP3K1, MAP3K12, MAP3K13, MAP3K20, MAP3K9, MAP4K3, MAP7D2, MAPK1, MAPK10, MAPK13, MAPK14, MAPK3, MAPK8, MAPK9, MAPKAPK2, MAPT, MARCKS, MAT2B, MAX, MBD3, MBD4, MBNL2, MCF2, MCM10, MCM5, MCM8, MCTP1, MDFI, MDGA2, MDK, MDM2, MDN1, MECOM, MED1, MED4, MEF2D, MELK, MESD, MEST, MET, METTL13, METTL6, MFAP3L, MFAP4, MFGE8, MGP, MGST1, MIA2, MICA, MICALL2, MIF4GD, MIIP, MILR1, MKNK2, MLC1, MLF2, MLST8, MLXIP, MLYCD, MMD, MMP12, MMP2, MMP24, MMP3, MMP9, MN1, MNAT1, MOAP1, MORN5, MPEG1, MPHOSPH9, MPP2, MPPED2, MR1, MRE11, MRPL3, MRPL33, MRPL9, MRPS25, MRPS28, MS4A1, MS4A6A, MSH2, MSH4, MSMO1, MSRA, MT-ND4L, MT1B, MTA1, MTFMT, MTFP1, MTMR2, MTMR3, MTMR9, MTOR, MTSS1, MTX2, MUC1, MUC6, MX1, MXD1, MYB, MYBL2, MYC, MYCT1, MYEF2, MYH2, MYH9, MYLK, MYNN, MYO1B, MYO7A, N4BP1, N4BP3, NAGLU, NAP1L5, NARF, NASP, NAV3, NCALD, NCAM2, NCAPG, NCF1, NCK1, NCOA1, NCOA2, NCOR1, NDC80, NDRG1, NDUFA2, NDUFA6, NDUFA7, NDUFA9, NDUFB5, NEDD4, NENF, NEURL1, NEURL3, NFAT5, NFATC1, NFATC3, NFIB, NFKB1, NFKB2, NFKBIA, NFKBIB, NFKBIE, NHP2, NHSL3, NIFK, NINJ1, NIPA2, NLRP1, NLRP2, NMI, NMRAL1, NMT2, NOD2, NOL12, NOLC1, NOP14, NOP53, NOS3, NOTCH2, NPC2, NPPA, NPR1, NPR3, NPTX2, NPY, NQO1, NR2C2AP, NR4A1, NR4A2, NR4A3, NRAS, NREP, NRGN, NRP1, NRP2, NSA2, NSG2, NSRP1, NSUN2, NT5E, NTHL1, NTM, NTN1, NTRK3, NUAK2, NUDCD2, NUMB, NUMBL, NUP153, NUP205, NUP85, NUP93, NUSAP1, NVL, OGDHL, OGT, OLIG3, OR1I1, OR5P3, OR5V1, ORC5, OSER1, P2RY14, PABPC1, PADI2, PAICS, PALLD, PAM, PAQR4, PARG, PARP1, PARVB, PATZ1, PAWR, PBK, PBX2, PBX3, PC, PCBP2, PCDH18, PCDH20, PCDH9, PCDHB8, PCIF1, PCK2, PCLAF, PCNA, PCNT, PCYT2, PDAP1, PDE2A, PDE3B, PDGFB, PDGFC, PDGFRL, PDLIM5, PDLIM7, PDP1, PDPK1, PDXP, PDZK1, PEA15, PEDS1, PEG10, PELI1, PELI2, PELO, PERP, PFKFB3, PFKM, PFN1, PGA3, PGAP4, PGF, PGLYRP1, PGM2L1, PGRMC1, PGS1, PHF19, PHGDH, PHKB, PHLDA3, PHOSPHO1, PHYKPL, PIAS1, PIAS3, PIAS4, PIDD1, PIK3C2A, PIK3CA, PIK3CB, PIK3R1, PIK3R3, PIK3R4, PIK3R5, PIK3R6, PIM1, PIN4, PIP5K1B, PIPOX, PISD, PITPNB, PITX2, PKIG, PKP1, PLA2G2D, PLA2G4A, PLA2G5, PLAAT3, PLAAT4, PLAGL1, PLAU, PLAUR, PLCB3, PLCG1, PLCXD3, PLD1, PLEK, PLEKHG2, PLK1, PLP2, PLPP2, PLPP3, PLTP, PLXNA1, PMAIP1, PMF1, PNLIPRP1, PNLIPRP2, PNP, PNPT1, POFUT1, POGZ, POLD2, POLE2, POLG2, POLM, POLR1B, POLR1F, POLR2D, POLR2H, POLR2I, POLR2J, POLR2K, POLR3G, POMC, POSTN, POU4F2, POU5F1, PPARD, PPFIA1, PPFIA4, PPL, PPM1D, PPM1F, PPP1CA, PPP1R13L, PPP1R14B, PPP1R16B, PPP2R2A, PPP2R5A, PPP2R5D, PPP3CA, PRCC, PRDM6, PRF1, PRG2, PRG4, PRIM1, PRKAA1, PRKAB1, PRKACB, PRKACG, PRKAG2, PRKAR1A, PRKAR1B, PRKAR2B, PRKD2, PRKX, PRL, PRM2, PRMT1, PRODH, PROM1, PROX1, PRPF6, PRPS1, PRPS2, PRR7, PRRX1, PRSS23, PRSS8, PRUNE2, PSAT1, PSEN1, PSG6, PSIP1, PSMA1, PSMA4, PSMA8, PSMB2, PSMB4, PSMB5, PSMB8, PSMB9, PSMC1, PSMC2, PSMC3, PSMC4, PSMC5, PSMC6, PSMD1, PSMD2, PSMD3, PSMD4, PSPH, PSTPIP2, PTAFR, PTBP1, PTGDS, PTGER4, PTGES3, PTGFRN, PTGR1, PTGS2, PTMA, PTN, PTOV1, PTP4A1, PTPN11, PTPN21, PTPN22, PTPN6, PTPRF, PTPRJ, PTPRM, PTTG1, QSOX1, RAB11A, RAB26, RAB27A, RAB29, RAB3GAP1, RAB6B, RAB7A, RABGAP1, RABGGTB, RAC1, RACGAP1, RACK1, RAD51, RAD51AP1, RAD54L2, RAF1, RAG1, RALA, RALY, RAN, RANBP1, RANGAP1, RAP1A, RAPGEF2, RARB, RARRES1, RASAL1, RASGRF2, RASGRP1, RASGRP3, RASSF2, RASSF4, RB1, RBBP9, RBFOX3, RBM33, RBM39, RBM4, RBM4B, RBMS1, RBPJ, RBPMS, RCC2, RECQL4, REEP5, REEP6, REG1A, RELA, RELB, RET, REXO2, RFC1, RFC3, RFT1, RFX7, RGL2, RGMA, RGS1, RGS16, RGS19, RGS7BP, RHOA, RHOB, RHOD, RICTOR, RILPL2, RIMS2, RIOX2, RIPK2, RLIM, RLN3, RNASE1, RNASE2, RNASE4, RND2, RNF114, RNF115, RNF125, RNF138, RNF14, RNF144A, RNF166, RNF167, RNF17, RNF180, RNH1, RNPEP, ROBO4, ROCK1, ROM1, RORA, RPA1, RPA3, RPGRIP1, RPIA, RPL13, RPL13A, RPL17, RPL28, RPL29, RPL3, RPL31, RPL4, RPL41, RPL6, RPL7A, RPP30, RPS15, RPS20, RPS23, RPS6, RPS6KA3, RPS6KB2, RPS8, RPTN, RPTOR, RRAGD, RRM1, RRP1B, RSAD2, RSPH9, RSRC1, RTN2, RTP4, RTTN, RXFP1, RYBP, RYR2, S100A4, S100A6, S100A8, S1PR1, SAMD9L, SAMHD1, SAT1, SBNO2, SBSPON, SCAND1, SCARA3, SCFD2, SCG2, SCG5, SCML1, SCN9A, SCNN1B, SCUBE2, SDCBP, SDF2L1, SDHB, SEC23A, SEC23B, SEC23IP, SEC31A, SEC61B, SEC62, SEC63, SEL1L, SELENOP, SEMA4D, SERP1, SERPINA1, SERPINA3, SERPINB2, SERPINE1, SERPINH1, SESN2, SFI1, SFN, SFPQ, SFRP1, SGCB, SGK2, SGMS2, SH3BGR, SH3BGRL2, SH3BGRL3, SHC1, SHC3, SHC4, SHCBP1, SIGLEC1, SIGMAR1, SIN3A, SINHCAF, SIPA1, SIRT1, SKP2, SLAMF1, SLAMF7, SLC10A2, SLC11A2, SLC12A2, SLC16A1, SLC16A3, SLC1A2, SLC1A4, SLC1A5, SLC20A1, SLC20A2, SLC22A23, SLC22A5, SLC24A3, SLC25A10, SLC25A36, SLC25A5, SLC28A1, SLC2A3, SLC2A4, SLC30A1, SLC30A7, SLC32A1, SLC35G1, SLC38A1, SLC39A4, SLC39A7, SLC39A8, SLC44A3, SLC4A3, SLC4A5, SLC5A6, SLC66A3, SLC67A1, SLC6A15, SLC6A19, SLC7A1, SLC7A6, SLC7A9, SLC9A2, SLC9A7, SLIT2, SLIT3, SLPI, SLX1B, SMAD1, SMAD4, SMAD6, SMAP2, SMARCA4, SMC2, SMC3, SMC4, SMG1, SMG6, SMO, SMOC2, SMPDL3A, SMURF1, SMURF2, SNN, SNRNP27, SNRNP70, SNRPA1, SNRPD3, SNRPE, SNX1, SNX10, SNX5, SNX6, SOAT1, SOD2, SORT1, SOS1, SOX1, SOX10, SOX18, SOX21, SOX4, SP110, SPATA13, SPDEF, SPECC1, SPEF1, SPEG, SPICE1, SPIRE2, SPOCK2, SPOCK3, SPRR1A, SPRY3, SPRYD3, SPTAN1, SPTSSA, SQOR, SQSTM1, SRC, SRD5A2, SRF, SRGAP2C, SRI, SRM, SRPRA, SRPRB, SRPX, SRRT, SRSF2, SRSF3, SRSF7, SRXN1, SRY, SSBP3, SSNA1, SSR1, SSR3, SSTR2, ST6GAL1, ST6GALNAC2, STAG2, STAP2, STAT1, STAT2, STAT5A, STAT5B, STC1, STC2, STEAP3, STIL, STIP1, STUB1, STX11, STX4, SUB1, SUCLG2, SULT2A1, SULT2B1, SULT4A1, SUMO1, SUN2, SUPT5H, SUSD4, SYN2, SYNE2, SYT1, SYT12, SYT6, TAB1, TACC2, TAF1, TAF10, TAF15, TAF1D, TAF2, TAF6, TAF9B, TAOK3, TAP1, TARS2, TAS1R3, TAT, TAX1BP3, TBC1D16, TBCB, TBCE, TBK1, TBL1X, TBX20, TCAF1, TCEAL9, TCF7, TCF7L2, TCFL5, TCP11L1, TDRD1, TDRP, TECPR1, TECPR2, TEKT2, TF, TFAM, TFAP2C, TFF3, TFPI, TFPI2, TFRC, TGFB1, TGFBI, TGFBR1, TGFBR2, TGIF1, TGM1, TGM2, THBD, THBS1, THBS2, THOC2, THRB, THUMPD3, TIAM2, TIMM22, TIMM29, TIMM50, TIMP1, TIMP4, TIPARP, TLE4, TLE6, TLR2, TLR3, TLX1, TM4SF1, TM4SF4, TMC4, TMEM116, TMEM123, TMEM125, TMEM167B, TMEM201, TMEM245, TMEM41B, TMEM45B, TMEM59L, TMEM62, TMEM63A, TMPO, TMSB10, TMSB4X, TNF, TNFAIP3, TNFRSF12A, TNFRSF18, TNFRSF1B, TNFRSF21, TNFRSF8, TNFSF10, TNFSF13, TNIP1, TNK2, TNP1, TNPO1, TNPO3, TOB2, TOM1L2, TONSL, TOP2A, TOP2B, TOP3B, TP53, TP53BP1, TP53INP1, TP73, TPD52L2, TPM1, TPM3, TPX2, TRABD2A, TRAF6, TRAM1, TRAM2, TRAP1, TRIB1, TRIM14, TRIM16, TRIM2, TRIM26, TRIM8, TRIP11, TRIQK, TRPC5, TRPS1, TSC22D1, TSC22D2, TSKU, TSPAN33, TSPAN5, TSPAN7, TSPAN8, TSPYL5, TST, TTC7A, TTC7B, TUBA3D, TUBB, TUBGCP2, TWSG1, TXNDC17, TYRO3, TYW2, UBA1, UBA52, UBALD1, UBB, UBE2A, UBE2B, UBE2C, UBE2F, UBE3C, UBE4A, UBLCP1, UBR2, UCHL1, UCHL3, UCHL5, UFM1, UGT1A1, UGT1A10, UGT1A3, UGT1A5, UGT2B28, UGT2B4, ULK4, UNC119, UNC5B, UNC5D, UNG, UPF3B, UPK3B, USF1, USP1, USP19, USP43, USP46, USP8, UTF1, VAC14, VAMP5, VAPA, VASP, VCAM1, VCAN, VCP, VDAC1, VEGFA, VEGFC, VEZT, VIPAS39, VIPR1, VLDLR, VRK1, VSIG10L, WDR26, WDR76, WFDC12, WNT10A, WNT7B, WRN, WRNIP1, WWC1, XCL1, XIAP, XK, XKR4, XRCC2, XRCC6, XYLT2, YES1, YME1L1, YPEL3, YPEL5, YWHAB, YWHAE, YWHAG, YWHAZ, YY1, ZBED4, ZBTB16, ZC2HC1C, ZFAND6, ZFP36, ZMIZ1, ZMPSTE24, ZMYND8, ZNF143, ZNF146, ZNF217, ZNF264, ZNF280D, ZNF3, ZNF304, ZNF331, ZNF385A, ZNF385B, ZNF444, ZNF496, ZNF564, ZNF593, ZNF630, ZNF780A, ZNF91, ZP1, ZSCAN18

Column: ADVS-8-2101458-s013.xlsx-S_Table_8_3_GSE21032-Unnamed_39
Caption: Supporting Table 8.3  Click here for additional data file
Genes (1996): A2M, AARS1, AASDHPPT, AASS, ABCA1, ABCC3, ABCC4, ABCD2, ABL2, ABLIM2, ABR, ABRAXAS1, ABTB1, ACAA2, ACACA, ACAD10, ACADS, ACAP2, ACD, ACHE, ACKR3, ACLY, ACOT8, ACOX2, ACP5, ACTB, ADAM10, ADAM19, ADAM29, ADAMTS1, ADAMTS17, ADAR, ADARB2, ADCY2, ADCY3, ADCY4, ADD2, ADD3, ADGRG1, ADM, ADNP, ADRA1A, ADRB1, ADRM1, AFP, AFTPH, AGO2, AGT, AGTPBP1, AGTR1, AHR, AIMP2, AKAP12, AKAP19, AKAP9, AKIP1, AKIRIN1, AKR1A1, AKR1C3, AKT1, AKT2, AKTIP, ALAS1, ALCAM, ALDH1A3, ALDH1L2, ALDH2, ALDH3A2, ALDH6A1, ALG2, ALG9, ALOX5AP, AMD1, AMZ1, ANAPC5, ANGPTL4, ANKRD1, ANKRD10, ANKRD44, ANLN, ANP32E, ANTXR1, ANXA13, ANXA2, ANXA4, ANXA5, AOC3, AOPEP, AOX1, AP1M2, AP2B1, APAF1, APBB1IP, APCDD1L, APH1A, APH1B, APOBEC2, APOD, AQP7, AQP8, AR, ARAP3, AREG, ARHGAP6, ARHGDIB, ARHGEF2, ARHGEF26, ARHGEF7, ARID5B, ARL4C, ARPC1B, ARPC5, ARRB1, ARSA, ART4, ASAH1, ASB15, ASNS, ASPH, ASPNAT, ASXL1, ATCAY, ATF1, ATF2, ATF3, ATF5, ATG4A, ATG4C, ATM, ATP10D, ATP13A3, ATP1A3, ATP2A1, ATP5F1C, ATP5MC3, ATP5MJ, ATP5PB, ATP6V0D1, ATP6V1A, ATP6V1C1, ATP6V1E2, ATP6V1G1, ATP7A, ATR, ATRX, AURKAIP1, AURKB, AVL9, AVP, AVPR2, AXL, B2M, B3GAT3, B3GNT5, B4GALT1, B4GALT4, B4GALT5, BAG6, BAIAP3, BAMBI, BBOF1, BBS2, BBS4, BCAM, BCAS1, BCL11A, BCL3, BCL6, BCLAF1, BDH1, BDNF, BEX4, BGN, BHLHE40, BICDL1, BIRC5, BLM, BLOC1S1, BMP2, BMP4, BMPR2, BNIP3, BORA, BRAF, BRD2, BTC, BTG1, BTN3A3, BUB1, BUB1B, BYSL, C12orf57, C14orf132, C1QA, C1QL2, C1R, C21orf58, C5orf24, C5orf34, C6, C7, C8G, CA2, CA6, CACNB3, CAD, CADM1, CALM2, CALM3, CAMK2D, CAMK2G, CAMKK2, CAND1, CAP1, CAPG, CAPN2, CAPN3, CARD18, CARD9, CASKIN2, CASP1, CASP4, CAV1, CBFB, CBLN3, CBX6, CCDC12, CCDC120, CCDC6, CCL3, CCL5, CCNA2, CCNB1, CCND1, CCNE1, CCNG1, CCNT2, CCNY, CCR7, CD151, CD163, CD24, CD247, CD38, CD3D, CD4, CD52, CD53, CD55, CD58, CD59, CD69, CD74, CD86, CDC20, CDC25A, CDC25B, CDC42, CDC6, CDCA5, CDCA7, CDCA8, CDH1, CDH2, CDK10, CDK13, CDK14, CDK19, CDKN1A, CDKN1C, CDKN2A, CDKN2B, CDKN2C, CDS1, CDS2, CEACAM1, CEBPA, CEBPB, CEBPD, CEBPG, CELA1, CENPA, CENPO, CEP128, CEP19, CEP55, CES1, CFC1, CFD, CFHR4, CFI, CFL1, CH25H, CHAC1, CHD1L, CHEK2, CHERP, CHI3L1, CHKA, CHMP2A, CHRNA1, CHRNA5, CHRNE, CHST11, CIDEC, CILP, CITED2, CKAP4, CKS1B, CLASP1, CLC, CLCA2, CLDN1, CLDN2, CLDN20, CLDN3, CLEC16A, CLIP1, CLK1, CLK4, CLN3, CLTA, CMPK2, CNR1, CNRIP1, CNST, CNTNAP1, COL13A1, COL15A1, COL17A1, COL18A1, COL1A1, COL20A1, COL3A1, COL6A1, COL6A2, COL6A3, COLGALT1, COPA, CORO1A, CORO2A, COX15, COX5B, COX6B1, COX7B, CPD, CPE, CPEB3, CPNE2, CPNE5, CPOX, CPS1, CPSF1, CPT1B, CR1, CRADD, CREB1, CREBBP, CREM, CRIM1, CRYBG3, CS, CSF2RA, CSF3R, CSH2, CSNK1A1, CSNK1G1, CSNK1G2, CSNK2A1, CST3, CSTB, CTDSP2, CTNNAL1, CTSB, CTSC, CTSO, CUL1, CUL4A, CUL7, CUX1, CXADR, CXCL1, CXCL10, CXCL12, CXCL8, CXCR4, CYBB, CYBRD1, CYLD, CYP1A1, CYP21A2, CYP26B1, CYP2A6, CYP2E1, CYP3A7, CYP4F11, CYP4F2, CYP4F22, CYP51A1, CYP7A1, CYP8B1, CYREN, CYTH4, DAO, DAPK1, DAZL, DBF4, DCBLD2, DCK, DCLRE1A, DCTD, DCTPP1, DDHD2, DDIT3, DDIT4, DDOST, DDT, DDX10, DDX11, DDX17, DDX24, DDX39A, DDX46, DDX6, DDX60L, DEFB105B, DEFB132, DEK, DEPDC1, DEPDC1B, DEPTOR, DERA, DFFB, DGKG, DHRS2, DHRS9, DHX9, DIAPH3, DIO1, DIRAS1, DIS3, DKK3, DLG1, DNAAF6, DNAH17, DNAJA1, DNAJA4, DNAJB2, DNAJC1, DNAJC3, DNASE2, DNM2, DNMBP, DOCK1, DOCK10, DOCK2, DOK1, DPM3, DQX1, DRC11, DRD1, DRICH1, DSCC1, DSG2, DSP, DTNA, DTX1, DUSP3, DUSP6, DUT, DVL1, DYNC1H1, DYNLT3, DYRK2, E2F2, E2F3, EBAG9, EBF4, ECH1, ECI1, ECSIT, ECT2, EDIL3, EDN2, EDN3, EEF1A1, EFNA5, EFNB1, EFNB2, EGF, EGFR, EGLN2, EGR1, EGR4, EHBP1, EHHADH, EI24, EID2B, EIF1AX, EIF2A, EIF2AK2, EIF2AK3, EIF2S2, EIF2S3, EIF3K, EIF4EBP1, EIF4G2, EIF5A, EIF5A2, EIF5B, EIF6, ELAC1, ELF1, ELK1, ELK3, ELOC, ELOVL3, ELP2, ELP3, EMD, EMG1, EMILIN1, EML2, EML4, EN2, ENAH, ENDOD1, ENG, ENOSF1, EP300, EPHA2, EPHA5, EPHX1, EPOR, ERBB2, ERBIN, EREG, ERF, ERI1, ERN2, ESCO2, ESM1, ETF1, ETFB, ETFDH, ETNK2, ETS1, EVL, EVPL, EWSR1, EXOSC1, EXOSC4, EXT1, EYA1, F11R, F3, F5, FABP1, FABP7, FADS2, FADS3, FAHD2A, FAHD2B, FAM107B, FAM168A, FANCB, FANCD2, FANCF, FANCG, FAR2, FARP1, FARP2, FARSA, FAS, FAT1, FAT3, FBN2, FBP1, FBXL18, FBXO8, FCAR, FCER1G, FCER2, FCGBP, FCRL2, FDPS, FDX1, FEM1B, FGA, FGD6, FGF1, FGF10, FGF12, FGF14, FGF20, FGF23, FGF5, FGF6, FGF9, FGFR1, FGFR2, FGFR4, FGGY, FGR, FHL2, FIGNL1, FKBP11, FKBP2, FLNA, FLOT2, FNBP1L, FNDC3B, FNDC9, FOXA1, FOXF1, FOXG1, FOXO3, FOXQ1, FRZB, FSHR, FSTL1, FTO, FUBP3, FURIN, FUS, FUT8, FXR1, FXYD3, FXYD5, FYB1, FYN, FZD1, FZD4, G3BP1, GAB1, GAB2, GABARAPL1, GABBR2, GADD45A, GAL3ST1, GALNT12, GALNT5, GAP43, GART, GAS1, GAS2L1, GAS6, GATAD2B, GATM, GBA3, GBP1, GCA, GCDH, GCG, GCN1, GDI1, GFER, GFRA1, GGA2, GGA3, GH2, GIMAP1, GIMAP2, GINS1, GINS2, GJA1, GJA5, GJB1, GJB3, GK, GLO1, GLP1R, GLRX, GLRX5, GLT8D1, GM2A, GMFB, GMNN, GMPS, GNA14, GNAI1, GNAO1, GNAQ, GNAS, GNB1, GNB3, GNG10, GNG11, GNG12, GNG13, GNG4, GNG8, GNPTAB, GOLGA4, GOLGA7B, GOLGA8H, GORASP2, GOSR2, GP1BA, GPAM, GPD1, GPM6B, GPR160, GPSM2, GPT2, GPX6, GRAMD2B, GRB10, GRB2, GRIA1, GRIA3, GSDME, GSK3B, GSTP1, GSTT2, GSTZ1, GTF2B, GTF2E1, GTF2H1, GTF2H2, GTF2H3, GTF3A, GTF3C4, GTF3C5, GUCA2B, GUCY1A1, GUK1, GZMB, H1-0, H1-2, H2AC4, H2AC6, H2AX, H2BC11, H2BC14, H2BC21, H2BC5, H2BC9, H3-3A, H3-3B, H3C15, HAAO, HACD3, HADHB, HBB, HBE1, HBP1, HDAC1, HDAC3, HDGFL3, HERPUD1, HES1, HEYL, HHEX, HIBADH, HID1, HIF1A, HILPDA, HIPK1, HK2, HLA-A, HLA-C, HLA-DMA, HLA-DPA1, HLA-DQA1, HLA-DQA2, HLA-G, HMBOX1, HMGA1, HMGB2, HMGCR, HMGN4, HMMR, HNF4A, HNRNPAB, HNRNPK, HOMER3, HOXA9, HOXC6, HPGDS, HPSE2, HPX, HRAS, HS3ST1, HS6ST3, HSD11B1, HSP90AA1, HSPA1A, HSPA2, HSPA8, HSPA9, HSPD1, HSPE1, HTATIP2, HTR4, HTR5A, HTR7, HUWE1, HYOU1, IBTK, ICAM1, ID3, IDE, IDH1, IDH3G, IER3, IFI35, IFI44, IFI6, IFIT5, IFITM1, IFNA17, IFNA7, IFNB1, IFNG, IGDCC3, IGF1, IGF2, IGF2BP3, IGFBP3, IGFBP4, IGFBP5, IGFBP6, IGLL1, IKBKB, IKBKE, IL10, IL11, IL13RA1, IL15, IL18R1, IL1B, IL1R2, IL1RN, IL21, IL22, IL23A, IL2RG, IL32, IL33R, IL4R, IL7R, IL9, ILF2, IMP3, IMPA1, ING2, INHBE, INPP4B, INPP5D, INPP5E, INS, INSIG1, INSIG2, INSR, IRAG2, IRAK1, IRF1, IRF6, ISG15, ISG20, ISLR2, ISYNA1, ITCH, ITGA1, ITGA6, ITGAE, ITGAV, ITGAX, ITGB1, ITGB1BP1, ITGB2, ITGB3, ITGB4, ITIH4, ITM2B, ITPKA, ITPKB, ITPR3, IVNS1ABP, JADE1, JAK1, JAK2, JARID2, JCAD, JPH2, JUN, JUNB, JUND, KALRN, KAT6B, KAT7, KBTBD2, KCNA4, KCNAB1, KCNIP1, KCNJ10, KCNJ15, KCNJ3, KCNK1, KCNK5, KCNQ3, KCNT2, KCTD3, KDM3A, KDM4B, KDM5B, KDM6B, KIAA1191, KIF1A, KIF20A, KIF21B, KIF2C, KIF3C, KIF5A, KIF5C, KIFC3, KIR2DL1, KIR3DS1, KIT, KITLG, KLB, KLF4, KLHDC8A, KLHL7, KLK3, KLRC3, KLRK1, KMT2E, KMT5A, KPNA2, KRAS, KRT14, KRT16, KRT2, KRT36, KRT40, KRT5, KRT6B, KRT7, KRT82, KRTAP5-2, L3MBTL2, LACTB, LAP3, LAPTM5, LARP1, LAT, LCK, LCLAT1, LCN2, LCP2, LCT, LDHB, LDLR, LECT2, LEMD2, LENEP, LEPR, LETM2, LGALS2, LGALS3BP, LGR5, LHFPL2, LIFR, LILRB1, LIMK1, LITAF, LLGL1, LMNB1, LMNB2, LMO4, LPCAT1, LRATD2, LRFN4, LRP1, LRP2BP, LRP8, LRRC4C, LRRFIP2, LRRN2, LSP1, LTBP4, LTF, LUM, LY6E, LY6G5C, LYZ, MAD2L1, MAF, MAGEB6, MAGEE1, MAGIX, MAK16, MALT1, MAML2, MAML3, MAN2A1, MAN2A2, MAN2C1, MAP1B, MAP2K3, MAP2K4, MAP2K5, MAP2K7, MAP3K1, MAP3K20, MAP3K3, MAP3K7, MAP3K8, MAP4K1, MAP4K4, MAP7, MAPK1, MAPK10, MAPK12, MAPK13, MAPK14, MAPK3, MAPK6, MAPK8, MAPK9, MAPKAPK2, MAPRE2, MAPT, MARCKS, MARK3, MARS2, MASP1, MAST4, MAT2A, MBD1, MBD2, MBOAT2, MBP, MC1R, MCC, MCHR1, MCL1, MCM2, MCM4, MCM5, MCM7, MCM9, MDFI, MDK, MDM2, ME2, MED1, MED13L, MED18, MEI1, MEST, MET, METTL25B, MEX3D, MGA, MGAT1, MGAT2, MGAT4C, MGST2, MGST3, MIA2, MICA, MITF, MKI67, MKNK1, MKRN1, MLC1, MLF1, MLLT11, MLLT3, MLPH, MLST8, MMADHC, MME, MMP14, MMP16, MMP2, MMRN1, MNX1, MOK, MOS, MPC1, MPPED2, MPZL2, MRNIP, MRPL15, MRPL23, MRPL3, MRPL34, MRPL38, MRPL4, MRPS18B, MRPS7, MS4A4A, MS4A6A, MSANTD3, MSH2, MSRA, MT-ATP6, MT-ND5, MT1A, MT1G, MTFR2, MTMR4, MTMR6, MTUS1, MUC7, MX1, MX2, MXD4, MXRA5, MYB, MYC, MYD88, MYG1, MYL12A, MYL2, MYL4, MYL5, MYO6, MYOF, MYRF, NAA38, NASP, NCAM1, NCAPH, NCBP1, NCBP2, NCF4, NCK1, NCOA3, NCOA6, NDC80, NDE1, NDRG1, NDUFA3, NDUFS2, NDUFS5, NECTIN2, NECTIN3, NEDD4, NEFM, NEK2, NEK4, NELFA, NELL2, NEXMIF, NFATC1, NFATC3, NFIX, NFKB1, NFKBIA, NFKBIB, NFKBIE, NFKBIZ, NGF, NHERF1, NID1, NID2, NLRP10, NME4, NMNAT1, NMT2, NNAT, NOD1, NONO, NOP56, NOS1, NOTCH4, NPEPL1, NPR2, NPY, NPY5R, NR0B2, NR1D2, NR2F2, NR4A1, NR6A1, NRAS, NRG2, NRIP1, NRTN, NSD2, NSF, NSL1, NSMF, NTNG2, NUAK1, NUCKS1, NUCLEOLIN, NUDT5, NUP107, NUP58, NUP88, NUPR1, OAS3, OASL, OAT, OCEL1, OCLN, ODC1, OIP5, OLFML3, OPCML, OPN3, OPTN, OR10H4, OR6A2, OR6C1, OR6C6, ORAI2, ORC6, OTC, OTUB1, OTUB2, OXCT2, P2RX4, P4HTM, PABPN1, PAGR1, PAK1, PAK1IP1, PAK6, PAM, PANK2, PANX1, PAPSS1, PAQR8, PARK7, PARP12, PATL1, PAX1, PAXBP1, PBLD, PBRM1, PBX2, PBXIP1, PCBD2, PCDH11Y, PCK1, PCK2, PCLAF, PCM1, PCNA, PCSK9, PDCD4, PDCD5, PDCD6, PDE4B, PDE8A, PDGFB, PDHX, PDIK1L, PDK3, PDK4, PDLIM1, PDPK1, PDPN, PDXK, PDZK1, PENK, PER1, PEX2, PEX3, PEX5, PFKFB3, PFKFB4, PFKP, PFN2, PGAP1, PGBD1, PGD, PGF, PGK1, PHACTR1, PHF1, PHF14, PHKA2, PHLDA1, PHLDB1, PHOX2B, PHYH, PHYHD1, PIAS1, PIAS2, PICK1, PIDD1, PIGR, PIK3AP1, PIK3CB, PIK3CG, PIK3R1, PIK3R2, PIK3R4, PIK3R6, PIM3, PIR, PITPNB, PITPNC1, PIWIL2, PIWIL3, PKD2, PKM, PKN1, PKN2, PKNOX1, PLA2G12A, PLA2G12B, PLA2G4B, PLA2G7, PLAC8, PLAGL2, PLAT, PLBD1, PLCB2, PLCG2, PLD1, PLD4, PLEC, PLET1, PLG, PLK1, PLK2, PLK4, PLOD2, PLP2, PLPP1, PLPP3, PLS1, PLSCR1, PLSCR3, PLXNA1, PLXNB1, PM20D2, PMAIP1, PMCH, PMM2, PNISR, PNMA1, PNN, PNP, PNPT1, POLA1, POLA2, POLD1, POLD4, POLE, POLR1A, POLR2B, POLR2E, POLR2F, POLR2I, POLR2J, POLR2K, POMC, POT1, POU4F1, PPAN, PPARG, PPAT, PPFIA1, PPFIBP2, PPIB, PPIH, PPL, PPP1CA, PPP1CB, PPP1R15A, PPP1R1B, PPP1R2, PPP2CA, PPP2R1A, PPP2R5A, PPP3CA, PPP3CC, PPP3R1, PPRC1, PRDM13, PRDM15, PRDM16, PRDM5, PRDX6, PRELID1, PRICKLE3, PRIM1, PRIM2, PRKACG, PRKAR1A, PRKAR2A, PRKCB, PRKCD, PRKD1, PRKX, PRMT2IP, PRMT8, PROM1, PRPF19, PRPH, PRPS2, PRR4, PRSS2, PSCA, PSEN2, PSMA2, PSMA5, PSMB10, PSMB2, PSMB5, PSMB6, PSMB9, PSMC1, PSMC2, PSMC3, PSMC4, PSMC5, PSMC6, PSMD1, PSMD14, PSMD2, PSMD3, PSMD4, PSMD5, PSME4, PSMG3, PSRC1, PTEN, PTGER3, PTGER4, PTGES, PTGR1, PTGS2, PTK2B, PTP4A2, PTPN22, PTPN5, PTPN6, PTPRC, PTPRJ, PTPRS, PTTG1, PTX3, PUS1, PVALB, PYCR1, PYCR2, PYCR3, PYROXD1, QSOX1, R3HDM1, RAB11FIP1, RAB1A, RAB1B, RAB29, RAB31, RAB8A, RAC1, RAC2, RAD1, RAD23A, RAD51AP1, RAD51C, RADX, RAF1, RALA, RANBP10, RAP1A, RAP2A, RAPGEF2, RASA1, RASA4, RASL11A, RASSF4, RAX, RB1, RBBP4, RBBP6, RBBP7, RBFOX2, RBL2, RBM12, RBM14, RBM25, RBM34, RBMS3, RBPJ, RBX1, RCBTB1, RDH16, RECQL5, REEP6, REG3A, RENBP, RER1, REV3L, RFC2, RFC3, RGMA, RGR, RGS2, RHAG, RHCG, RHOG, RHOQ, RIF1, RIN1, RIN2, RIPK1, RIPK2, RIPOR2, RIT2, RND2, RND3, RNF10, RNF13, RNF144A, RNF19B, RNF41, RNH1, ROCK2, RORB, RPL12, RPL18, RPL27A, RPL30, RPL32, RPL35, RPL35A, RPL36A, RPL6, RPL8, RPS15A, RPS19, RPS25, RPS27A, RPS27L, RPS6, RPS6KA1, RPS6KA5, RPS7, RPS9, RRAGC, RRAGD, RRM1, RRM2, RRN3, RRP1, RRP1B, RRS1, RSPRY1, RTL8C, RTN3, RUNDC3B, RUNX1, RUNX3, RXFP2, RXRA, S100A12, S100A6, S100P, S1PR3, SAE1, SAMD9, SAP30, SASH1, SATB1, SCAMP1, SCARB1, SCGN, SCNN1A, SCRN1, SDC2, SDCCAG8, SDHB, SDHC, SDHD, SEC61B, SEH1L, SELENOP, SELENOT, SELENOW, SEMA4B, SEMA7A, SEPSECS, SERP1, SERPINA1, SERPINA3, SERPINB1, SERPINB6, SERPINE1, SERPING1, SERPINI1, SESN2, SETD1A, SEZ6L, SFMBT1, SFRP1, SGMS2, SH2B1, SH2B3, SH3BGR, SH3BGRL, SH3GL2, SHC1, SHC3, SHMT1, SHMT2, SIDT1, SIK3, SIT1, SKA2, SLA, SLBP, SLC11A1, SLC11A2, SLC12A4, SLC15A1, SLC15A2, SLC16A12, SLC16A4, SLC16A5, SLC16A6, SLC1A5, SLC1A6, SLC20A2, SLC25A16, SLC25A25, SLC25A47, SLC25A5, SLC25A51, SLC26A1, SLC27A2, SLC2A1, SLC2A6, SLC2A9, SLC30A6, SLC31A2, SLC32A1, SLC33A1, SLC34A3, SLC35C1, SLC35E3, SLC35F2, SLC37A3, SLC38A2, SLC38A5, SLC43A3, SLC48A1, SLC4A1, SLC5A2, SLC6A18, SLC6A2, SLC6A6, SLC7A11, SLC7A2, SLC8A1, SLC8A2, SLC8A3, SLFN12L, SLIT3, SLITRK1, SMAD2, SMAD5, SMAD7, SMARCA1, SMARCD2, SMC2, SMC4, SMG1, SMG5, SMOC1, SMURF1, SMYD2, SNAP29, SNAPC2, SNAPC5, SNCG, SNN, SNRPA, SNRPA1, SNRPB, SNRPF, SNRPG, SNTB1, SNX10, SOCS1, SOCS3, SOCS4, SOD1, SORBS3, SORD, SORL1, SORT1, SOS1, SOS2, SOX12, SOX2, SOX4, SOX7, SOX9, SPAG5, SPARC, SPCS3, SPDL1, SPIN1, SPIN3, SPINK5, SPINT2, SPNS1, SPOCK1, SPP1, SPRR1A, SPRR2B, SPRR3, SPTAN1, SPTLC2, SQLE, SRC, SRF, SRI, SRM, SRPRB, SRSF1, SRSF2, SRSF3, SRSF4, SRSF6, SSBP1, SSRP1, SSU72, ST6GAL1, ST8SIA2, STAR, STARD10, STARD7, STAT5A, STAU1, STC1, STK26, STMN2, STMP1, STRN3, STX19, STX2, STXBP5, SUB1, SUCLG1, SUGT1, SUPT16H, SUPT3H, SUV39H1, SV2C, SVIP, SYDE1, SYDE2, SYK, SYNCRIP, SYNJ1, SYPL1, SYT1, SYT10, TAB1, TAF4, TAFA5, TAL1, TANK, TARS1, TARS3, TAX1BP1, TAX1BP3, TBC1D1, TBC1D14, TBC1D20, TBC1D5, TBC1D8B, TBCB, TBX1, TC2N, TCEA1, TCF19, TCF4, TCHH, TCHP, TDO2, TDP2, TEKT2, TENT5B, TERT, TESC, TEX15, TEX19, TFAP2A, TFAP2B, TFDP1, TFE3, TFF3, TFPI, TGFB1, THBS1, THBS2, THBS4, TIAM1, TIE1, TIMM21, TIPE2, TJP1, TLCD4, TLDC2, TLE6, TLR2, TLR4, TLR7, TMED8, TMEFF1, TMEM100, TMEM106C, TMEM120B, TMEM177, TMEM184A, TMEM184B, TMEM191B, TMEM242, TMEM254, TMEM259, TMEM39A, TMEM60, TMEM63A, TMEM64, TMSB4X, TMT1A, TNC, TNF, TNFAIP3, TNFAIP6, TNFRSF11B, TNFRSF19, TNFRSF1A, TNFRSF25, TNFSF9, TNNC2, TNPO1, TNRC6A, TNRC6C, TOMM40, TOP1, TOP2A, TOPBP1, TP53, TP53BP2, TPD52L1, TPM1, TPM2, TPO, TPR, TPT1, TPX2, TRADD, TRAF3IP3, TRAM1, TRANK1, TRAPPC1, TRDN, TRIB3, TRIM2, TRIM8, TRIP13, TRMT11, TRMT5, TRMT61A, TROAP, TRPC6, TSC1, TSC22D3, TSHR, TSHZ2, TSPAN12, TSPAN15, TSPAN17, TSPOAP1, TSPYL2, TSR1, TTBK1, TTC33, TTPA, TTYH2, TUBA8, TUBB2A, TUBB3, TUBB6, TUBGCP2, TUBGCP4, TUSC2, TXNRD1, TXNRD2, TYROBP, TYRP1, U2AF2, UAP1, UBA7, UBE2B, UBE2C, UBE2D1, UBE2E1, UBE2E3, UBE2N, UBE2O, UBE2U, UBL7, UCHL1, UCP2, UGGT1, UGT1A3, UGT1A8, UGT8, UHMK1, UHRF1, UNC119, UNC5A, UPP1, UQCRC2, UQCRQ, URI1, USF1, USP10, USP12, USP19, USP34, VAMP5, VAMP8, VAX2, VBP1, VDAC2, VEGFA, VEGFB, VIPR2, VLDLR, VPREB3, VPS13B, VPS9D1, VTN, WARS1, WBP1, WDHD1, WDR4, WDR59, WDR83OS, WEE1, WIF1, WIPI1, WNK4, WNT4, WNT7A, WNT8A, WNT9B, WWOX, WWTR1, XAF1, XBP1, XPO1, XRCC6, YIPF2, YPEL5, YTHDC1, YTHDC2, YWHAB, YWHAH, YWHAQ, YWHAZ, YY1, ZAP70, ZBTB18, ZC2HC1C, ZC3H12A, ZC3HAV1, ZCCHC24, ZCCHC4, ZDHHC11, ZDHHC6, ZFP36, ZFP36L2, ZFYVE16, ZNF117, ZNF124, ZNF184, ZNF22, ZNF273, ZNF292, ZNF474, ZNF560, ZNF593, ZNF649, ZNF706, ZPBP, ZRANB1, ZSCAN2
